Paper: PMC9065256
Source: Rummagene, which extracts columns of genes from supplementary tables. Genes are given as human symbols even where the study used another organism, and not in the table's order.

Column: Table1.XLSX-Primer_Sequences-Unnamed_1
Caption: Click here for additional data file
Genes (14): CTSL, SIGLEC10, GAPDH, WT1, ACTR3, CD209, SIGLEC9, MLKL, ACE2, MYO6, RIPK3, TMPRSS2, CD33, CLEC10A

Column: Table3.DOCX-0-Gene
Caption: Click here for additional data file
Genes (23): GOLGA7, CAPZB, RPS18, CLEC10A, MYO6, TMOD3, RACK1, PLS3, MYL6, CAPZA1, ZDHHC5, ARPC4, CORO1C, CCT6A, DOCK7, ACE2, CD209, ACTR3, LDHB, SNRNP70, SIGLEC9, CD33, SIGLEC10
